Gene lists read by software from the paper's tables and supplementary files (Rummagene). Names were converted to human gene symbols, whatever the organism studied; row order is not kept.

Genes (10): C12orf57 C2 C3 C4A C5 C6 C7 C9 PLAC8 SUPT20H
Column: v1.xml-Table_2-Subject

Paper: PMC3145825
